Paper: PMC4528293
Source: Rummagene, which extracts columns of genes from supplementary tables. Genes are given as human symbols even where the study used another organism, and not in the table's order.

Column: fgene-06-00251.nxml--Genes_loci
Caption: INSR. Recent studies identified few other monogenic diabetes loci like HNF1A, HNF1B, GCK, PDX1, GLIS**3**  Genes/loci common between monogenic diabetes and type 2 diabetes and related intermediate traitsGLIS3HNF1AHNF4AGCKPPARGLMNASLC2A2INSR
Genes (8): INSR, GCK, GLIS3, SLC2A2, HNF1A, HNF4A, LMNA, PPARG

Column: Table3.DOC-0-Gene_loci
Caption: genes (Billings and Florez, 2010). For example, six novel signals GRB14, ST6GAL1, VPS26A, HMG20A, AP**3**  Click here for additional data file
Genes (105): CDKN2B, KIF11, ZFAND6, IGF2BP2, KCNJ11, KCNQ1, CMIP, TLE4, DNER, CR2, AP3S2, LINGO2, ZMIZ1, SRR, MARCHF1, TMEM154, MTNR1B, ARAP1, HNF1B, ST6GAL1, PROX1, GRB14, FAF1, ETV1, PCNX2, TCF7L2, HUNK, ZPLD1, CENPW, TMEM18, C2CD4B, HHEX, LMNA, SPRY2, PEX5L, SYK, HMGA2, KLHL42, NXN, ANK1, VEGFA, LPP, KCNK16, IL20RA, PLS1, KLF14, HNF4A, PPARG, TMEM163, MC4R, WFS1, MAEA, PRC1, WWOX, BCL11A, THADA, GPSM1, PLEKHA1, CDKAL1, GLIS3, GRK5, DGKB, HNF1A, JAZF1, SLC16A13, UBE2E2, CDC123, ARL15, RHOU, PSMD6, SLC30A8, ZBED3, RASGRP1, TLE1, SDHAF4, CCNQ, CDKN2A, PTEN, CCN4, TGFBR3, VPS26A, ACHE, PEPD, GALNT18, HMG20A, MPHOSPH9, MAP3K1, PCBD2, C2CD4A, ADAMTS9, LPIN2, DUSP9, GIPR, CRHR2, LYPLAL1, TCERG1L, PTPRD, DCD, TP53INP1, FAM241B, FTO, RNF6, ADCY5, ZFAND3, IRS1
